Paper: PMC10896070
Source: Rummagene, which extracts columns of genes from supplementary tables. Genes are given as human symbols even where the study used another organism, and not in the table's order.

Column: crc-23-0432-s01.xlsx-siRNA_sgRNA_sequences-Supplemental_Table_2
Genes (12): AURKA AURKB IFIH1 IFNAR1 IFNLR1 IRF3 JAK1 MAVS PPIB RIGI STING1 TLR3

Column: crc-23-0432-s08.xlsx-Supp_Table_New_Chromatin_modifi-Gene
Genes (403): ACTA1 ACTB ACTL6A ACTR5 ACTR6 ACTR8 ADNP AEBP2 AKAP1 ALKBH1 ALKBH3 APOBEC1 ARID1A ARID1B ARID2 ARID4A ARID4B ASH1L ASH2L ASXL1 ASXL2 ASXL3 ATAD2 ATAD2B ATAT1 ATF2 ATF7IP ATRX ATXN7 BAG6 BAHCC1 BAHD1 BAP1 BAZ1A BAZ1B BAZ2A BAZ2B BMI1 BPTF BRD1 BRD10 BRD2 BRD3 BRD4 BRD7 BRD8 BRD9 BRDT BRPF1 BRPF3 BRWD1 BRWD3 BTAF1 CAMKMT CARM1 CBX1 CBX2 CBX3 CBX4 CBX5 CBX6 CBX7 CBX8 CDYL CDYL2 CECR2 CHD1 CHD2 CHD3 CHD4 CHD5 CHD6 CHD7 CHD8 CHD9 CHRAC1 CLOCK CREBBP CTCF CXXC1 DAXX DHX30 DIDO1 DMAP1 DNMT1 DNMT3A DNMT3B DOT1L DPF1 DPF2 DPF3 DUSP1 EED EHMT1 EHMT2 ELP3 EP300 EP400 EPC1 EPC2 ERCC6 EYA1 EYA3 EYA4 EZH1 EZH2 FMR1 FTO FXR1 FXR2 GATAD2A GATAD2B GLYATL1 GLYR1 GTF3C1 GTF3C4 HAT1 HCFC1 HCFC2 HDAC1 HDAC10 HDAC11 HDAC2 HDAC3 HDAC4 HDAC5 HDAC6 HDAC7 HDAC8 HDAC9 HDGF HELLS HNF1A IDH1 IDH2 ING1 ING2 ING3 ING4 ING5 INO80 INO80B INO80C INTS12 JADE1 JADE2 JADE3 JARID2 JMJD1C JMJD6 KAT2A KAT2B KAT5 KAT6A KAT6B KAT7 KAT8 KDM1A KDM1B KDM2A KDM2B KDM3A KDM3B KDM4A KDM4B KDM4C KDM4D KDM5A KDM5B KDM5C KDM5D KDM6A KDM6B KDM7A KDM8 KMT2A KMT2B KMT2C KMT2D KMT2E KMT5A KMT5B KMT5C L3MBTL1 L3MBTL2 L3MBTL3 L3MBTL4 LBR LMNA LMNB1 LMNB2 MBD1 MBD2 MBD3 MBD4 MBD5 MBD6 MBTD1 MEAF6 MECOM MECP2 MEN1 MGA MGMT MLLT10 MLLT6 MORF4L1 MORF4L2 MPHOSPH8 MRGBP MSH6 MSL3 MTA1 MTA2 MTA3 MTF2 NCOA1 NCOA2 NCOA3 NCOA4 NCOA5 NCOA6 NCOA7 NCOR1 NIPBL NSD1 ORC1 PBRM1 PCGF1 PCGF2 PCGF6 PCNA PHC1 PHC2 PHC3 PHF1 PHF10 PHF11 PHF12 PHF13 PHF14 PHF19 PHF2 PHF20 PHF20L1 PHF21A PHF21B PHF23 PHF24 PHF3 PHF6 PHF7 PHF8 PHIP PHRF1 POGZ POLE3 PPP4R3A PPP4R3B PRDM1 PRDM10 PRDM11 PRDM12 PRDM15 PRDM16 PRDM2 PRDM4 PRDM5 PRDM6 PRDM7 PRDM8 PRDM9 PRMT1 PRMT2 PRMT3 PRMT5 PRMT6 PRMT7 PRMT9 PSIP1 PWWP2B PYGO1 PYGO2 RAD54L RAI1 RBBP4 RBBP5 RBBP7 RERE RING1 RNF17 RNF2 RSF1 RTF1 RUVBL1 RUVBL2 SCMH1 SCML2 SET SETBP1 SETD1A SETD1B SETD2 SETD3 SETD4 SETD5 SETD6 SETD7 SETD9 SETDB1 SETDB2 SETMAR SFMBT1 SFMBT2 SGF29 SHPRH SIRT1 SIRT2 SIRT3 SIRT4 SIRT5 SIRT6 SIRT7 SMARCA1 SMARCA2 SMARCA4 SMARCA5 SMARCB1 SMARCC1 SMARCC2 SMARCD1 SMARCD2 SMARCD3 SMARCE1 SMC1A SMCHD1 SMN1 SMN2 SMNDC1 SMYD2 SMYD3 SMYD4 SMYD5 SND1 SP100 SP110 SP140L SRCAP STK31 SUV39H1 SUV39H2 SUZ12 TAF1 TAF1L TAF3 TBL1XR1 TCF19 TCF20 TDG TDRD1 TDRD12 TDRD3 TDRD5 TDRD6 TDRD7 TDRD9 TDRKH TET1 TET2 TET3 TFPT TNRC18 TP53BP1 TRDMT1 TRIM24 TRIM28 TRIM33 TRIM66 TRRAP TTF2 UBR7 UHRF1 UHRF2 UTY VCPKMT VPS72 WDR5 YEATS4 YY1 ZBTB33 ZBTB38 ZBTB4 ZCWPW1 ZCWPW2 ZGPAT ZMYM1 ZMYM2 ZMYM3 ZMYM4 ZMYM5 ZMYM6 ZMYND11 ZMYND8
